Paper: PMC7295906
Gene lists read by software from the paper's tables and supplementary files (Rummagene). Names were converted to human gene symbols, whatever the organism studied; row order is not kept.

Column: fimmu-11-01033.nxml--Gene
Caption: cytochrome P450 that catabolizes vitamin D; and PTGES, an enzyme that generates prostaglandin E (**Table 2**)  Calcitriol-induced gene expression in canine sublingual epithelial cells (n = 5). Cells were incubated with 0.1 μM calcitriol for 6 hNR3C1CYP24A1C28H10orf90PTGESKALRNHMOX1OSGIN1SLC4A7SEMA4DKIF26AKCNK10LMCD1TMC7
Genes (12): SLC4A7 KCNK10 CYP24A1 OSGIN1 NR3C1 KIF26A TMC7 PTGES SEMA4D HMOX1 LMCD1 KALRN
